Paper: PMC8183572
Source: Rummagene, which extracts columns of genes from supplementary tables. Genes are given as human symbols even where the study used another organism, and not in the table's order.

Column: Table_2.xlsx-Sheet_1_-_SupplementaryTable2-SupplementaryTable2
Caption: gene correlation networks were retrieved from the count data using the R package WGCNA (3**2**)  Click here for additional data file
Genes (75): IL2, IL6, IL17C, MYDGF, TNFSF8, OSM, CXCL5, CXCL10, TNF, PPBP, IL3, CXCL16, TNFSF14, CXCL1, TNFSF11, IL1B, IL10, XCL2, CCL28, IL12B, IL22, IL36G, TGFB3, IL7, IL17F, IL18, CXCL9, LTB, EBI3, XCL1, CCL8, CCL20, CCL5, TNFSF13B, IL9, CCL3, IL13, CXCL3, CXCL8, TNFSF9, CCL4, CCL24, CSF1, IL17A, CSF3, CXCL2, IFNG, CCL19, TNFSF15, IL11, IL16, CCL2, LTA, IL19, IL12A, IL24, IL1A, IL15, IL26, LIF, IL32, TNFSF13, TNFSF4, TNFSF12, TNFSF10, CSF2, IL5, CCL3L3, TGFB1, CXCL11, CCL4L2, CCL22, CXCL13, IL23A, IL1RN

Column: Table_2.xlsx-Sheet_1_-_SupplementaryTable2-Unnamed_1
Caption: gene correlation networks were retrieved from the count data using the R package WGCNA (3**2**)  Click here for additional data file
Genes (76): IL5, IL36G, TNFSF10, CCL19, IL23A, IL22, IL19, CSF2, CSF3, IL12B, CCL24, IL17C, CXCL13, TNFSF14, IL1B, TNFSF13B, IL2, CXCL2, XCL1, IL17F, CCL3, LIF, CCL3L3, CXCL8, IL15, IL6, CCL3L1, TNFSF15, TNFSF12, IL1RN, CCL28, TNFSF11, CXCL9, IL1A, TNFSF4, MYDGF, IL32, CCL8, CCL4L2, IL10, IL26, IL3, CCL20, LTB, TNF, CCL22, XCL2, CCL2, IL24, CXCL16, IL12A, CXCL1, PPBP, CCL5, EBI3, CCL4, IFNG, TNFSF8, LTA, OSM, CXCL5, IL7, IL16, IL13, IL11, TNFSF13, IL17A, CXCL10, CSF1, IL9, IL18, CXCL11, TGFB1, TNFSF9, CXCL3, TGFB3

Column: Table_1.xlsx-Sheet_1_-_SupplementaryTable1-SupplementaryTable1
Caption: accession number GSE158439. Data obtained for identified transcription factors and cytokines are summarized in **Supplementary Tables 1**  Click here for additional data file
Genes (1106): ZBTB40, ZNF892, GTF2B, ZHX3, ZNF630, MTERF1, ZNF333, NR1H2, PHF19, ZNF737, GMEB1, TCF20, ZNF804A, ZBTB12, PKNOX1, ZNF346, ZKSCAN7, TERF2, ZNF565, AHRR, ZNF598, ESR1, ADNP2, ATMIN, ZNF300, ATOH8, ZNF383, TEAD1, SKOR1, ZNF469, THAP8, ZKSCAN4, ZNF484, EGR2, PREB, ZNF746, PLSCR1, TWIST1, ZBED6, ZBTB2, ZNF169, SMAD4, THAP3, ZNF446, ZNF74, ZNF283, ZSCAN20, ZNF845, BACH1, PPARD, JUNB, ZNF419, ZXDC, ZNF793, SNAPC5, ZBED5, ZNF709, BAZ2B, LIN54, L3MBTL4, ZGPAT, KDM2A, ZNF432, ZNF26, HDX, ZNF195, ZNF589, PHF20, ZNF430, PAX8, PRMT3, BCL11B, SP3, FBXL19, FOXN3, ZNF837, ZNF688, HES1, ZNF600, PCGF6, KLF10, MTERF3, ZNF227, CAMTA1, HMG20A, ELF4, CDC5L, NCOA1, NR1H3, NKRF, BACH2, NFYC, NFE2L2, ZNF571, AHCTF1, BPTF, ETV2, SRF, ZNF33A, DNTTIP1, TCF7, PROX2, XBP1, RUNX3, HSF2, NFKB1, PPARA, ZNF24, ZNF132, TEAD3, ZNF530, ZNF708, STAT2, ZNF100, ZMAT1, ZNF80, ZNF783, BCL6B, CENPT, ZNF287, LHX4, ZNF888, ZSCAN26, TBX21, ELF1, PURB, ZNF548, HOXB6, ZNF275, THAP6, ZNF770, ZNF285, ATF5, ZNF397, ZNF425, MAFK, RBCK1, THAP5, ZFP41, TGIF1, ZSCAN5A, ELF3, ZNF496, GLYR1, ZNF441, ATF6, ZHX1, SP2, ARID5A, DNMT1, ZNF439, JUND, ADNP, ZNF121, ZNF790, ZNF559, ZNF568, ZNF875, ZHX2, STAT4, ESRRA, ZNF696, NKX3-1, ZFP14, ZNF813, SOX8, ZNF607, MSANTD4, REPIN1, ZNF500, IRF3, ZNF658, ZNF197, AHR, ZNF143, ZNF701, ZNF883, TIGD3, RUNX1, ZNF221, NFKB2, ZNF17, ZSCAN12, AKAP8, ZNF335, ZNF213, ZBTB16, ZNF134, ZNF79, SP110, RARB, ZNF90, MAZ, ZNF14, CPEB1, MYC, ZNF232, ZNF787, POU2F2, ZNF655, MNT, HES6, NFATC1, MTERF2, BCL11A, IKZF3, TIGD6, ZNF513, ZNF786, GATA3, ZNF438, HBP1, POGK, KLF12, BNC2, ZBTB33, ZNF782, CAMTA2, JRK, DOT1L, ZNF207, ZNF846, ZNF398, ZNF160, ZNF799, ZNF566, ZNF747, TIGD5, ZNF23, ZNF670, ZNF8, ZNF141, ZNF235, ZNF558, ZNF611, ZBTB10, ZNF431, ZNF470, ZNF763, PBX1, DRAP1, ZSCAN2, ZNF19, ZNF823, CEBPD, MEF2D, GATAD2A, STAT5A, ZNF324, ZNF592, TP53, WIZ, CXXC5, ZFP57, NR4A3, ZNF740, ZNF415, PRDM4, SLC2A4RG, RFX2, GCM1, ZNF773, ZNF384, TBPL1, ZNF57, ZNF557, ZNF681, NRF1, ZNF12, SKI, ZNF692, ZNF497, ETS2, ZBTB34, BAZ2A, FOXP3, ZNF414, ZBTB39, ETS1, ZNF66, IKZF4, ZNF460, NFATC2, RREB1, ZNF135, JAZF1, SMAD5, KIN, ZNF654, ZNF382, ZBTB7A, HSFX1, ZNF776, ZNF614, IRF1, MXD1, ZFPM1, ZFTA, E2F6, KLF5, CUX1, ZNF680, IRF7, ZNF444, ZNF514, ZBTB22, ZNF7, ZNF507, PURA, KLF16, ZNF574, ZBTB24, MAX, ZNF75A, ZNF768, MTF1, ZNF251, ZNF266, FOXJ2, ZNF682, CENPS, SP1, HLX, THYN1, IKZF1, SRCAP, KMT2B, ZNF354A, ZFY, ZFP90, YBX3, HMG20B, ZBED4, ZNF620, NR3C1, ZNF257, MTERF4, GTF2IRD2, ZNF442, ZNF764, ZNF564, ZNF684, CTCF, MBD2, ZNF700, ZNF800, NR6A1, KLF7, ZNF311, ELK1, ZNF774, L3MBTL1, USF1, MXD3, USF3, FOXP4, ZNF552, IRF6, NFIC, ZNF217, ZNF706, ZNF697, EEA1, TCF7L1, ZBTB35, SAFB, ZBTB21, ZBTB38, FOXK1, PCGF2, HMGN3, CGGBP1, ZNF567, NFYA, ZNF226, ZNF814, ZNF347, PLAG1, ZNF835, TFDP2, ZBTB20, ZNF410, ARNT, GMEB2, ZNF544, RFX3, SP140L, KDM2B, ZNF165, ZBTB41, ERF, KLF3, SCML4, SOX30, FOSB, ZBTB7B, ZNF689, SNAI3, TBX19, ZNF532, HIF1A, ZNF575, AHDC1, RBPJ, KLF9, RBAK, ZNF714, GLI4, HES4, MAF, THAP10, THAP4, PRDM2, LCORL, ZNF273, ZNF850, TSHZ3, STAT6, ZNF665, ZNF577, ZNF585B, NFXL1, ZNF292, ZNF653, ZSCAN31, ZNF107, ZNF2, IRF4, ZNF473, ZNF350, MAFB, ZNF92, ZNF180, ZNF142, PIN1, DR1, ZC3H8, BATF3, TBP, ZNF16, ZNF260, MEF2A, TRPS1, ZNF280D, ZNF613, ZNF37A, REST, ZNF32, NACC2, EGR1, POU5F1B, MKX, ZBTB17, CARF, ZNF672, ZNF687, ATF4, TCFL5, NFATC3, SPI1, ZNF219, UBP1, IRF2, ZNF546, ZNF621, REL, YY2, ZEB2, ZNF749, ZNF267, PPARG, BHLHE41, ZNF599, ZNF146, ARNT2, ZNF302, ZNF609, ZNF44, MYB, SCMH1, MITF, DEAF1, ZNF184, ZNF3, GATA6, HOXB7, CREB3L2, TIGD2, TCF12, POU2F1, ZNF671, ZNF81, ZFP1, TSHZ2, ZNF322, BHLHE40, ZNF668, ZNF587, NFIA, MYCL, TEF, ZNF853, THAP9, IKZF5, ZNF615, ZNF563, EOMES, JRKL, ZNF775, ZNF485, ZNF595, ZNF516, ZNF449, TFCP2, RFX7, ZNF791, KLF6, THAP1, ZNF777, FOSL2, MBD6, ZNF543, ZNF234, ZNF644, ZNF202, TIGD4, MYPOP, ZNF493, TOPORS, FOXO3, ARID5B, ZNF487, NPAS2, SATB1, GTF3A, ANKZF1, ZNF518A, ZNF792, ZNF320, ZNF222, EPAS1, ZNF280B, ZNF182, TET1, STAT3, NR4A1, TET2, PRR12, CXXC4, ZNF736, GRHL1, SOX4, NFIX, NCOA3, ZNF580, EBF4, GPBP1L1, ZNF827, DDIT3, ZNF581, ZXDA, FOXM1, TSHZ1, ZNF808, CHCHD3, SREBF2, ZGLP1, ZNF341, DPF3, ZNF326, ZSCAN21, ARID3B, ZFHX2, ZBTB46, MLXIP, ZNF239, AEBP1, CHAMP1, ZNF286A, NR1D2, ZNF230, ZNF606, ZNF181, ZNF208, ZNF404, FOS, ZNF263, SOX15, IRF8, POU6F1, ZNF101, CLOCK, MYRF, ZNF337, THRA, ZNF841, BMAL2, ATF1, ZNF174, CIC, ZNF529, ZNF624, NR3C2, ZNF304, CXXC1, MGA, ZFP91, ZNF677, ZNF518B, RARG, ZNF526, ZNF324B, FOSL1, CENPX, TMF1, NFAT5, ZNF713, ZNF780B, ZNF20, ZNF394, ZNF395, TP63, ZNF626, THAP7, ZNF223, ZNF486, ZNF610, ZNF789, PA2G4, ZNF248, ZSCAN23, ZFHX3, ZNF43, ZKSCAN3, ZNF343, GABPA, RAG1, ZBTB14, ZNF780A, ZNF766, ZNF253, ZNF331, TRERF1, ZBTB26, SOX12, KMT2A, MYBL1, ZZZ3, ZNF669, ZNF772, JUN, ZNF25, ZNF420, TTF1, SNAPC2, ARID3A, ZBED3, ZNF316, ZBED11, CREB1, RFX1, MBD1, MZF1, SAFB2, HOXB3, ASH1L, ZNF45, ZFP92, ZNF572, ZNF512B, ZNF629, ZNF569, ZNF678, HIC1, ZNF584, ZNF471, ZNF585A, ZNF436, HSF4, RELA, AKAP8L, PBX2, ZKSCAN8, PATZ1, ZFP30, CEBPG, ELK4, MBNL2, ZNF641, BMAL1, ZNF462, ZNF639, PRDM15, ARHGAP35, PHF1, ZNF891, ZNF200, ZNF91, FLYWCH1, ZNF541, AKNA, GTF2I, CEBPA, ZNF225, SGSM2, ZNF778, ZNF501, ZNF34, ZNF785, ZNF76, TSC22D1, HLF, LEF1, FOXJ3, ZNF83, ESR2, MEF2C, ZNF662, GATAD2B, ZBTB18, ZSCAN18, ZBTB4, RORA, ZBTB3, ZNF345, ZNF576, ZNF354B, ZFP2, PRDM1, DMTF1, ZNF264, MBD3, ZNF573, ZNF429, ZNF30, CREBZF, ZNF354C, SP140, ZNF724, ZNF579, ZNF562, MXD4, E2F1, ZNF605, ZNF761, ZNF224, ZNF407, MSANTD1, ZNF726, THAP12, ZNF451, TFDP1, ZSCAN29, ZNF281, ZNF664, ZNF33B, HSF5, ZNF879, RORC, ZSCAN25, PRDM8, ZBTB32, ZNF268, HIC2, ZNF805, TRAFD1, NR2C2, ZNF157, SETBP1, ZNF280C, ZNF433, ZNF502, ZNF276, ZSCAN32, ZNF138, ETV3, ZFP82, ZNF555, ZNF551, ZFP37, RORB, ASCL2, ZNF467, ZNF385A, TFAP4, TFEC, KDM5B, SMAD3, ZNF865, ZNF554, RUNX2, ELF2, MSANTD3, ZBTB8A, CREB3, ZNF784, STAT1, RELB, POU5F2, ZSCAN9, SMYD3, ZNF155, ZNF512, ZNF721, KCMF1, ZNF396, ZNF154, ZKSCAN1, FOXO1, ZNF277, PHF21A, ZNF71, GLMP, GPBP1, ZNF623, SPEN, ZNF358, TGIF2, FOXD2, ZNF212, ZNF367, ZNF461, LBX2, ZNF582, RLF, ZNF510, ZBED2, ZNF254, TFAP2E, ZFP62, ZNF75D, ZNF443, ZSCAN30, XPA, SON, ZNF112, ZNF140, HIVEP2, MAFG, USF2, KLF4, ATF2, ZNF35, TFEB, ZFP69B, NCOA2, PAX6, PLAGL1, TCF4, ZNF583, MTF2, ZNF70, ZNF549, TFE3, ZNF236, ZNF727, ZFAT, ZNF506, SETDB1, CREB5, ZNF527, ZNF408, ZNF517, ZBTB47, ZNF445, NFYB, ZBTB45, ZNF282, ZNF233, GZF1, ATF7-NPFF, HOXB9, NFE2L3, PBX4, ZNF490, ZSCAN22, ZNF418, ZFP69, NME2, IRF9, ZNF717, NR1I3, ARID2, LYL1, ZNF18, HINFP, ZBTB49, HMBOX1, TERB1, ZNF547, ZNF319, ZIK1, ZNF844, ZBTB43, ZNF646, ATF3, HOXB2, GTF2IRD1, NFE2L1, NR4A2, ZNF284, JDP2, ZNF540, ZNF85, PRDM13, REXO4, HIVEP3, ZNF483, HOXB4, ZNF440, ZNF594, ZNF492, MYSM1, SNAPC4, FLI1, ZNF274, ZNF587B, BBX, NR1I2, ZNF426, E2F3, BATF, TIGD7, ZFP28, ZNF124, RFX5, ZNF491, CEBPZ, ZBTB37, PRDM10, SOX13, ZNF880, ZFP3, KLF13, FOXO4, ZNF616, ZNF41, ZNF519, ZNF707, ZNF175, MSC, ZNF852, THAP11, ZNF691, CREBL2, RXRB, KLF2, ZNF830, EGR3, CSRNP2, ZNF831, ZEB1, CCDC17, ZBTB25, NFX1, E4F1, ZNF586, IRF5, ZNF250, ZNF550, FOXK2, ZNF148, ZNF816, HOXA1, MBD4, ZNF362, MAFF, TET3, KLF8, RARA, STAT5B, ZNF649, GTF2IRD2B, IKZF2, HIVEP1, ZNF699, YY1, ZNF597, SP100, CEBPB, RXRA, ZNF525, ZBTB44, ZBTB11, ZNF69, ZXDB, RBSN, ATF7, ZNF627, ZSCAN16, ZNF674, DBP, HMGA1, BCL6, TBX6, FOXN2, SETDB2, ZNF84, HSF1, ZNF528, ZBTB5, ZNF480, ETV7, ZNF675, SOX5, ZNF765, ZFX, ZNF628, ZNF22, FIZ1, KLF11, ZNF10, ELK3, NR2C1, AEBP2, EBF1, ZNF317, NRL, ZBTB6, TCF3, ZKSCAN2, NR2F6, TIGD1, MYNN, NR1D1, CREM, ZBTB42, ETV6, ZNF256, SKIL, ZNF578, L3MBTL3, HHEX, ZNF524, HOXC4, ZNF296, SREBF1, ZNF48, FOXH1, CSRNP1, ZNF596, MXI1, ZBTB1, ZNF417, ZNF652, KAT7, ZNF511, ZNF211, ZNF710, CASZ1, ZNF829, E2F5, ZNF93, ZNF711, ZNF718, YBX1, GFI1, ZNF77, VEZF1, VDR, SALL2, ZNF618, ZNF570, CREB3L4, ZNF416, ZNF391, ZNF329, ZBTB48, ZUP1, ZNF561, ZNF821, MECP2, GLIS3, PBX3, CC2D1A, ZNF28, ZNF133, ZNF836, ZNF428, ZNF704, ZNF318, ZNF189, ZNF660, NFIL3, ATF6B, MLX, ZNF468, TERF1, BRF2, PLAGL2, ZFP64, ZNF771, ZNF136, CENPB, BATF2, GLI1, THAP2, SP4, NAIF1, E2F4, FOXP1, LCOR, ZNF619, KLF15, ZKSCAN5, TCF7L2

Column: Table_1.xlsx-Sheet_1_-_SupplementaryTable1-Unnamed_1
Caption: accession number GSE158439. Data obtained for identified transcription factors and cytokines are summarized in **Supplementary Tables 1**  Click here for additional data file
Genes (1108): ZNF347, ZNF621, ZNF175, KLF12, ZNF613, TSHZ1, GRHL1, ZNF654, ZBTB16, ZBTB24, L3MBTL3, ZBTB40, GFI1, ZNF135, ZNF197, ZNF765, ZNF34, ZNF671, KLF6, MBD4, SP3, FOXO1, ZNF317, ZNF296, ZNF100, THAP8, ZNF207, ZUP1, ZNF407, ZNF552, ZNF134, ZNF211, USF3, SP4, ZNF501, HDX, ZNF584, ZNF74, SCML4, CXXC4, VDR, GMEB1, NCOA2, NR4A1, ZNF184, SPEN, ZNF286A, CASZ1, KDM2A, ZNF550, ZNF629, ZNF524, MAZ, HIVEP2, ZNF846, TERF1, HOXC4, ZNF350, KLF13, ZNF397, MTERF4, CXXC1, EBF4, SRCAP, ZNF486, HIVEP3, L3MBTL4, ZNF468, CUX1, ZNF816, NKRF, ZNF830, ZNF611, ZNF316, ZBTB4, SP100, PPARA, NKX3-1, ZBTB3, ZFP37, IRF6, ZNF658, ATMIN, RBPJ, ZBTB46, BCL6, NFXL1, CEBPD, KLF15, PRDM4, IKZF3, ZC3H8, NFYA, ZNF644, ZNF91, AEBP1, TCF4, ZBTB25, RBSN, ZNF587, ZNF630, MSC, ZNF18, ZNF275, ZNF331, ZNF548, ZFP1, FOXP3, ZNF25, ZSCAN22, ZFP69B, MAF, ZNF568, ANKZF1, ZFPM1, ZNF256, MTERF2, KCMF1, CREB3L4, ZSCAN2, ZKSCAN1, ZNF891, ZBTB32, ZNF530, ZNF396, ZNF484, ZNF189, TET2, ZNF664, ZNF19, DEAF1, ZNF12, ZNF283, ZNF665, ZNF22, TCF12, SETDB1, HOXB7, VEZF1, ZNF93, SP140L, ZNF16, FLYWCH1, ZNF268, RFX5, HSF2, ZNF598, CDC5L, YBX3, ZNF292, ZBTB39, ZFP30, ZNF417, PCGF6, ZNF655, ZNF181, ZNF143, HSF5, PRDM10, PLSCR1, ZNF600, ZNF460, GLYR1, ZNF777, ZNF35, ARNT, TERB1, BHLHE41, AHCTF1, MAFB, ZXDC, AHDC1, GPBP1, BACH1, ZBTB12, ATF6B, GTF2IRD2, SNAPC5, ZMAT1, ATF7-NPFF, FOSB, MTERF3, PHF19, HOXB2, E2F3, ZBTB21, ZNF146, ZNF674, ZNF880, ZHX3, KMT2A, ZNF154, SNAI3, ZNF551, ZNF492, ZBTB49, ZNF57, PKNOX1, REST, GPBP1L1, ZNF44, CHCHD3, ZNF248, ZNF688, ZNF701, ZNF235, ZNF174, ZNF850, ZNF652, FOXN2, ZNF358, GCM1, CXXC5, TEAD3, ZNF10, TERF2, ZNF398, TSC22D1, ZNF678, PLAGL2, MTF2, ZNF527, ZNF707, ZFP14, ZNF670, GLMP, ZNF808, JUND, TFEB, ZNF432, ZNF814, CENPX, ZNF764, STAT5A, ZNF341, ZNF852, ZNF780A, ZNF236, ZNF736, NR2C2, ELF2, ZNF287, ZNF681, ZNF768, ZKSCAN7, NFYC, NFIL3, ZSCAN30, ZNF202, ZNF709, ELK4, NFKB1, ZNF395, RELA, KDM2B, ZNF48, ZNF322, ZFHX2, ZNF225, ZNF263, TBPL1, ZNF747, NFKB2, GABPA, ZNF276, ZNF112, RUNX3, ETS1, LHX4, ZNF627, NRL, ZNF559, ZNF714, KLF4, ZNF281, ZNF71, PBX4, ZNF506, PRDM13, ZNF254, ZNF763, ZBTB41, ZNF800, ZBTB7A, ZNF493, SETBP1, ZNF785, TFCP2, BACH2, HINFP, ZNF684, DNTTIP1, MLX, ZNF28, ZNF669, RELB, ZBED3, IRF7, POU2F1, ZNF512B, MYNN, ZNF438, ARID5B, CREBL2, RFX7, RBAK, ZNF582, ZNF469, ZNF85, ZNF285, PBX3, ZNF385A, CTCF, ZNF318, MXD1, ZFP3, CPEB1, ZNF234, ZNF107, ZNF563, MTERF1, HIC2, NR2C1, ZSCAN21, ATF6, ZNF41, SMYD3, MAFK, ZNF585A, ZNF823, ELK3, ZNF326, ATOH8, LYL1, ZFP69, FLI1, ZNF148, GATAD2B, ZNF792, PLAGL1, YY1, ZNF257, SREBF2, ZSCAN32, NFE2L3, MYB, MYBL1, NR1D1, ZNF525, ZNF446, ZNF610, E2F5, MGA, ZNF140, ZNF425, ZNF337, ZBTB34, ZNF280C, ZFP62, ZNF623, ZNF227, SMAD5, HMGN3, ZNF433, ZNF212, KLF2, SOX5, PRR12, SLC2A4RG, KLF9, PHF21A, ZNF124, ZNF672, ZNF442, ZNF23, FOXN3, MNT, ZNF541, ZNF770, NFE2L1, TET1, ZNF436, EPAS1, ZNF2, ZKSCAN4, SPI1, CEBPA, ZNF609, ZNF529, JRKL, IRF3, ZBTB48, BAZ2B, IRF1, CSRNP1, ESR2, NFE2L2, ZNF304, MITF, SOX30, EGR2, ZGLP1, ZNF649, ZNF619, RORA, RARG, ZBTB37, ZKSCAN2, SNAPC2, ZNF583, GATAD2A, ZNF511, ZBTB33, ZNF37A, ZNF280B, PIN1, SOX4, MAFF, E4F1, ZNF101, ZBTB6, ZNF573, ZNF586, KLF11, ZNF43, ZNF462, ZHX1, THAP3, NFYB, IRF2, NFX1, CAMTA1, RXRA, GTF2I, SATB1, ZNF485, FOXK2, TTF1, ZNF780B, ZBTB35, SP110, IRF8, PAX8, L3MBTL1, NR6A1, GLIS3, NAIF1, ZNF223, NFAT5, ZNF415, PBX1, ZNF790, ZNF606, RARA, ZNF467, ZNF444, ZNF544, ZNF518B, ZNF20, ZBTB8A, POU6F1, SP140, ZNF532, NFIA, PRDM2, ZKSCAN3, ZNF546, ZNF519, ZNF836, ZNF496, ZNF831, ZNF221, ZNF354B, ZBTB47, EBF1, BCL11A, ZNF30, ZNF117, ZNF160, ZNF487, KMT2B, ZNF324, ZNF660, POU2F2, ZNF420, E2F1, ZNF691, DDIT3, ZNF653, MSANTD3, AEBP2, ZFP90, TCF7, ZNF853, CEBPZ, ZNF414, ZNF391, NR1H2, ZNF616, POU5F2, HES4, NFIC, SGSM2, FOXJ3, ZNF3, TFAP2E, ZNF346, IKZF1, MXD3, RFX3, ZNF585B, TCF20, MTF1, ZNF875, ZNF566, HOXB9, NFATC3, ZBED11, TSHZ2, RXRB, ZNF230, ZSCAN18, ZNF449, ZNF141, MBD3, STAT4, DMTF1, PRDM8, MEF2D, GATA3, CSRNP2, JDP2, ZNF404, ZNF408, HSFX1, TIGD6, ZBTB7B, ZNF302, SKI, NR3C2, ZNF473, ZNF774, SETDB2, ZBTB2, HMBOX1, ZNF431, ZBTB43, THAP7, STAT5B, ZNF282, ATF3, FOXO3, IKZF5, MBD2, SON, IKZF4, ZNF579, TIGD3, ZNF607, HES6, REL, DRAP1, ZFTA, ZNF439, ZBTB22, MYSM1, ZNF589, ZFP91, ZNF575, DNMT1, SALL2, SCMH1, ZNF329, TFAP4, HMG20A, RREB1, KLF10, ZNF628, TCF7L1, ZEB2, ZKSCAN8, ZBTB44, THYN1, PATZ1, BATF3, ZSCAN12, CAMTA2, ZBTB45, ZNF543, TFE3, ZNF554, ZNF354C, TRAFD1, MKX, SOX15, THAP1, ZNF443, PAX6, ZBTB14, HIC1, ASH1L, USF1, TMF1, ZNF490, BMAL1, THRA, ZNF497, REPIN1, ZNF226, ASCL2, ZNF136, ZNF8, ZNF429, TP63, AHR, ZNF280D, XPA, KLF5, ZNF33A, PPARG, TSHZ3, ZNF549, ZSCAN26, ZNF277, NR4A3, TET3, ZNF620, ZNF7, ZNF483, ARNT2, ZNF721, NR3C1, ZNF841, ZNF384, E2F6, ZEB1, ZNF837, PA2G4, ZNF713, LCOR, ZNF789, ZNF578, ZNF572, TBP, ZNF502, EEA1, ZNF418, ZNF737, LEF1, ZNF311, ZNF250, ATF2, ZFAT, SKOR1, GTF3A, FOSL2, ZNF829, ZNF75A, ZNF217, ZNF274, PHF20, LIN54, ZNF69, NACC2, ZNF430, THAP9, ZNF581, ZNF441, MYPOP, ARID5A, ZNF232, TFDP2, ZNF155, ZBED5, SOX12, ZNF682, ZNF362, ZNF689, MEF2A, NFIX, YBX1, ZNF708, ZNF595, XBP1, CREB3L2, HMG20B, SOX13, ZNF273, ZNF333, ZNF470, MAFG, ZNF266, DBP, ZNF32, ZNF865, GTF2IRD2B, RAG1, ZNF639, TCF7L2, GATA6, TBX21, ESRRA, FOSL1, ZNF668, ZNF827, ZNF766, ATF5, NR1I3, ZNF45, PHF1, MYRF, ZNF799, BCL6B, ZNF561, PROX2, MZF1, NME2, ZBTB1, ELK1, MXI1, PLAG1, MLXIP, TBX6, ZNF267, ZNF195, ZNF771, ZIK1, NFATC1, ZNF692, TCF3, TIGD1, HOXA1, E2F4, POU5F1B, ZNF70, ZNF888, ZNF567, TWIST1, PPARD, AKAP8, ZNF706, FOS, JUN, BHLHE40, TRERF1, TIGD7, ZNF746, ZNF461, ADNP2, ZSCAN31, FOXD2, MSANTD1, ZNF700, STAT6, ESR1, KIN, ZNF677, ZNF264, ARHGAP35, AKAP8L, CLOCK, THAP6, ZBTB38, ZNF382, PCGF2, ZBTB5, ZNF675, ZNF813, ZNF594, ZNF507, FOXP4, ZNF618, HSF4, ZSCAN20, ZNF599, MXD4, ZNF253, TCFL5, SNAPC4, MYC, ZBED6, ZNF345, ZNF513, ZNF224, TEAD1, ZBTB26, ARID2, HOXB6, SRF, CEBPG, ZNF14, ZFY, ZBED4, THAP2, ZNF793, NR1H3, CHAMP1, BATF, JRK, ZNF565, ZFP28, ZNF845, RUNX2, SREBF1, ZNF749, ZSCAN16, ZNF772, HOXB3, ZNF324B, ZNF133, CC2D1A, ZNF213, USF2, TP53, ZBED2, EGR3, ZNF562, ZNF33B, MBNL2, ATF1, MBD6, ZNF343, KLF3, ETV3, STAT2, NFATC2, CIC, ZXDB, ZNF142, ELF3, PURB, ZNF783, FOXO4, CARF, ETV6, ZNF597, TBX19, YY2, ZNF451, BRF2, ZNF416, CENPT, ZNF624, EGR1, FOXH1, THAP4, BCL11B, ZNF182, NPAS2, ZFP82, ZNF367, ZNF200, ZNF787, ZNF773, ZNF596, ERF, ZNF138, ATF7, BNC2, NCOA3, HSF1, FBXL19, ZNF540, TIGD2, ZNF615, ZNF883, CENPB, MBD1, ZFP57, KLF8, ZNF696, ZNF680, ZBTB18, ZNF557, FOXP1, ZNF335, NRF1, ZNF778, HBP1, ZNF419, RORB, ZNF66, ZNF75D, PREB, SAFB, ZNF76, HOMEZ, ZNF383, RARB, RUNX1, ZNF233, ZNF528, ZNF835, ETS2, ZNF687, GLI1, ZNF426, ZNF132, ZBTB20, ZNF500, ZNF577, ZNF169, ZNF84, IKZF2, ZNF77, ZSCAN23, ZNF480, ZNF711, ZNF821, ZNF699, ZNF547, SP1, ZNF320, FOXK1, ZNF510, TOPORS, ZNF558, ZXDA, ARID3A, HMGA1, ZNF517, ZNF592, NR1D2, IRF9, RORC, ZNF17, ZNF879, ZNF718, CGGBP1, ADNP, ZNF892, HLX, ZNF791, STAT3, BPTF, BAZ2A, CREBZF, PRMT3, HLF, CREB3, ZNF165, JAZF1, ZNF251, ELF4, ZNF121, HIVEP1, PURA, UBP1, ZNF26, BATF2, ZNF208, ZNF570, ZNF319, ZNF440, TEF, SAFB2, ZNF222, ZNF782, TIGD4, ZBTB11, ZNF580, FIZ1, ZNF354A, FOXM1, ZSCAN25, ZNF445, LCORL, SOX8, ATF4, ZNF491, ZNF710, ZNF786, ZNF844, ZNF587B, ZNF626, ZNF726, GTF2IRD1, ZNF516, AHRR, ETV2, PRDM1, ZSCAN5A, ZNF697, ZNF180, MSANTD4, ZNF576, ZNF512, TGIF1, FOXJ2, ZFP64, ZNF776, CENPS, ZNF717, GZF1, THAP10, ZNF614, ZNF300, ZNF24, BMAL2, ZNF571, ZBTB10, SMAD4, MAX, ZNF574, RLF, THAP5, ZNF727, ZHX2, ZFHX3, ZNF662, ZNF260, BBX, RFX1, ZNF394, MECP2, IRF4, ZGPAT, THAP12, CCDC17, POGK, KAT7, TFDP1, MYCL, HIF1A, JUNB, HOXB4, GLI4, CREB1, ZNF761, ZBTB17, DOT1L, NCOA1, SKIL, ZNF784, DPF3, ZNF284, KLF16, ZNF555, ZNF157, NR2F6, ZFP2, IRF5, ZNF646, KDM5B, ZNF514, ZNF90, ZNF724, NR1I2, ZFP92, TFEC, MEF2C, ZSCAN9, ZNF81, ZNF219, ZNF92, ZBTB42, TRPS1, ELF1, RFX2, ZNF526, STAT1, ZZZ3, GMEB2, ZNF428, CEBPB, ZNF569, PBX2, ZNF239, HHEX, ZNF471, LBX2, ZNF80, REXO4, NR4A2, ZNF79, ZFP41, ZSCAN29, ZNF805, TIGD5, GTF2B, ZNF83, RBCK1, ZNF704, CREB5, DR1, ZNF605, ZNF518A, ZNF564, TGIF2, PRDM15, THAP11, WIZ, SMAD3, ZNF410, EOMES, KLF7, SP2, ARID3B, ZKSCAN5, AKNA, ZNF740, CREM, ZNF804A, ETV7, HES1, ZFX, ZNF641, ZNF775
